Gene lists read by software from the paper's tables and supplementary files (Rummagene). Names were converted to human gene symbols, whatever the organism studied; row order is not kept.

Genes (356): ZBTB40, CD48, TKTL1, BEST3, RIPOR2, PTGFR, SCN4B, FLRT2, GLP2R, CORO1A, NF2, INS-IGF2, FASLG, MGP, GPC3, NPTX2, CD93, SLCO1C1, GIMAP8, ANKRD44, EBF1, OLFM1, SMTNL2, MYO1F, CD36, ABI3BP, APLNR, CD8A, ADPRH, EMCN, ZNF135, SYPL2, MTMR12, EFEMP1, RELN, KLHL13, EDARADD, PIK3CD, GFRA1, NFIB, SLCO2A1, SASH1, ABCD2, CCL16, PDE1A, FAM13C, C7, COL4A3, DHRS2, SELENON, TGFBR3, ADIPOQ, IL10, FZD4, PKNOX1, IGF2, NES, ZNF471, SYNGR1, IL24, LXN, CYYR1, WSCD2, CACNB2, CCDC68, SLC16A7, PRKCH, IRX2, SPARCL1, CORO2B, CCDC198, LDLRAD3, ZFTA, SHE, MCM9, BOC, FBLN5, CNR1, CERS1, ATOH8, SLC16A14, TMEM170B, POLR3H, CAVIN2, INKA2, LIMD2, AGO3, PRKCB, NR2F2, ZCCHC24, DLG2, SYNE3, LDB2, CBLN4, RPAP2, CFH, CYP1B1, PCDH19, PIK3R3, MS4A1, PLPP3, CALCRL, PLPPR5, TCN2, CCL14, GIMAP4, PDE8A, ABCA8, EOMES, ENG, AFF2, ABCC9, MYCT1, ADAMTS3, KRT222, C6orf62, GALNT16, LGI3, EPC1, INPP5D, EBF3, PGM5, EPAS1, RASGEF1C, TLL1, ADAMTS1, PTPRN, S1PR1, CSGALNACT1, KLHL22, COL4A4, SEPTIN5, DNM3, APOLD1, ASPA, CCL19, CARD8, ITK, NRROS, SLC17A7, RASL11B, AP1S2, ARHGEF6, KDR, PTPRM, TIE1, SH2D3C, ABCB1, GYPC, NAT16, ASB9, MSL3, SRPX, CD200R1, IL33, SCG5, SFRP1, MLIP, ADGRL4, TAL1, INMT, CADM3, DSEL, PPM1F, ZNF154, CRACD, FBLN1, SLC16A2, GATA2, ST6GALNAC3, SLIT3, TNS2, MOCS1, MUC3A, NOL9, CAMK2B, NKAIN1, SLC29A4, REEP2, SEMA6A, CLDN5, RBP5, FLI1, IKZF1, FCRLA, ITPKB, CLEC14A, CHGA, FRMD4A, SAMHD1, SLC5A9, CCDC69, CMKLR1, CLIC2, SCARA5, AKNA, TAC1, FAM124A, ERG, AQP1, STAB2, RUNDC3B, STRADB, CXCL12, LCN10, SCARA3, SCN2B, ING3, EPM2A, CEP57, SASH3, RERG, NFIA, TRAK2, OPCML, SEPTIN1, AIF1L, GREB1, DBX2, COL21A1, GPAM, CLTRN, UNC5D, MEIS2, TRABD2B, FAM184A, ADCY4, CLEC1A, THSD7A, RGL1, ZNF676, CHL1, ITGA7, BMP5, ATP1A2, RPH3A, PALMD, CRHBP, PALD1, RASIP1, TMC8, BTLA, STEAP4, HGF, TRPC6, NEFH, SIRPA, FAM78A, DUSP22, DCLK1, SFPQ, PDE5A, ADAMTS10, IPCEF1, PZP, DZIP1, KIF26A, SLIT1, CRK, METTL16, TBC1D16, KSR1, CPNE2, EGFL7, GRAP2, LRFN5, EDNRB, RASGRP3, ZNF208, TTLL11, ACVRL1, MPO, BHLHE22, RHOJ, PARVG, FSTL5, TMT1A, RCSD1, MYRIP, ZNF286A, GAB3, TNFRSF11A, FRMPD4, TXLNA, TMEM63C, CBX6, LY9, MFNG, FAM107A, AGT, CHST10, ROBO4, SPECC1L, ZFR2, NCOA5, HHEX, GPR146, SYNM, HOXD1, PPP1R16B, OMG, BEX4, SEMA3G, CECR2, PRCP, MZB1, SELE, GAS2L3, IGF1, CELF2, ADH1B, FILIP1, RASSF2, HCLS1, TTC28, NGFR, CCDC3, CD34, RAPGEF4, GAPT, PAPLN, SGK1, GIMAP6, TMEM150C, MYT1L, GRM4, SHMT1, ZNF106, FAM171A1, NACC2, MRTFB, ECHDC1, CCDC62, PBX3, FCMR, PDE7B, BCL2, SOBP, ARHGEF15, ITM2A, KCNG3, SHANK3, RNFT1, INA, MVB12B, ADAM23, ALPL, TTR, SAMD11, FIGN, IRF4, NOVA2, CDH5, LMO2, SCARF1, LRRK2
Column: Table1.XLS-ceRNA_regulation-mRNA
Caption: Click here for additional data file

Paper: PMC8990848
